Paper: PMC12291798
Source: Rummagene, which extracts columns of genes from supplementary tables. Genes are given as human symbols even where the study used another organism, and not in the table's order.

Column: antioxidants-14-00828.nxml-Table_A2-Intervention_Group
Genes (9): GSTM1, GSTP1, SLC23A1, GSTT1, HNF1A, ZBED3, XRCC1, TCF7L2, NQO1

Column: antioxidants-14-00828.nxml-Table_2-SNP_Name
Genes (9): MTHFR, TCF7L2, SLC23A1, HNF1A, APOC1, BCO1, ZBED3, GSTP1, COMT
